Source: Rummagene, which extracts columns of genes from supplementary tables. Genes are given as human symbols even where the study used another organism, and not in the table's order.

Genes (9): GRHL3, MTHFR, ABAT, SNED1, MTRR, CNTNAP1, SOX18, SLC1A6, GRHL2
Column: JPN-14-16.nxml--Responsible_gene
Caption: rare deleterious mutation of SCRIB, which contribute to the multifactorial risk for human SB [**Table 1**]  Majority of responsible genes involved with SB, NTDs, NTCMTRRMTHFRGRHL2GRHL3HOXABATCNTNAP1SLC1A6SNED1SOX18

Paper: PMC6601120
